Gene lists read by software from the paper's tables and supplementary files (Rummagene). Names were converted to human gene symbols, whatever the organism studied; row order is not kept.

Genes (6): ADM, B2M, CRP, GDF15, SERPINE1, TIMP1
Column: main.nxml-Table_3-Biomarker

Paper: PMC12084071
